Source: Rummagene, which extracts columns of genes from supplementary tables. Genes are given as human symbols even where the study used another organism, and not in the table's order.

Genes (10): CASK ALDH1A1 SPATS2L DDX39A NANS TBL1XR1 CA2 DDX39B AKR1B10 MUC5AC
Column: 18_2025_Article_5635.nxml-Table_1-Gene_name

Genes (7): CD163 CD68 CD8A FOXP3 CEACAM8 SPACA9 CD4
Column: 18_2025_5635_MOESM4_ESM.xlsx-Sheet1-Supplementary_Table_S1

Genes (28): RPN1 NECAP2 AKR1B10 MET TMED9 MUC5AC JUNB HNRNPC TBL1XR1 DARS1 PIP4K2C ALDH1A1 EPHA2 CD44 NANS SEL1L CA2 CASK TRA2B DDX39B NME1 CPOX LRRC8A PSMD7 IFI16 CRABP2 POP1 CYP27A1
Column: 18_2025_5635_MOESM8_ESM.tsv--geneID

Paper: PMC11904063
